Paper: PMC12806392
Source: Rummagene, which extracts columns of genes from supplementary tables. Genes are given as human symbols even where the study used another organism, and not in the table's order.

Column: IMO2-2-e52-s002.xlsx-S4-Unnamed_2
Genes (417): AADACL3, AAK1, ABCA13, ABCB4, ABHD14A, ACTL9, ADAM11, ADAMTS20, ADAMTS9, ADAMTSL2, ADCK5, AFF4, AGAP4, AGAP5, AHR, AKAP9, AKIP1, ALS2CL, ANKRD24, ANKRD35, ANKRD55, ANTXRL, ANXA8, ANXA9, APBB3, ARHGAP9, ARHGEF37, ARID5B, ARVCF, ASB13, ASTN1, ATAD3B, ATRN, ATXN1, AVEN, AVIL, AVPR1B, AXIN2, B3GNT3, B9D1, BAHCC1, BAIAP3, BCCIP, BCR, BNC2, BRWD1, BTBD16, C10orf67, C16orf96, C1orf226, C2orf69, CARD6, CBLN1, CCDC187, CCDC66, CCDC88B, CCKAR, CCNE2, CD164L2, CD1B, CD200R1L, CD300LD, CDCA2, CEACAM18, CEACAM20, CEACAM5, CEACAM7, CEP152, CFAP126, CFAP184, CFAP46, CFAP61, CHST8, CLEC17A, CLHC1, CNTNAP3, CNTNAP3B, COBLL1, COL18A1, COL22A1, COPB2, CPLANE1, CRYBG2, CSMD1, CTAGE8, CYP1B1, CYP2A13, CYP2C19, CYP3A7-CYP3A51P, CYP4F12, D2HGDH, DBI, DDX51, DIDO1, DIPK1B, DNAH1, DNAH14, DNAH17, DNAH7, DNAI2, DNASE1L2, DPP7, DPP9, DST, EIF4G1, EMILIN1, ERCC3, ERMAP, F11, F3, FAM107A, FAM221B, FANCC, FARP2, FAT3, FCGBP, FCRL3, FDXR, FHDC1, FLG, FOCAD, FOXB1, FOXD1, FOXD4L3, FRG2C, FRMPD2, FSD1, GARIN3, GBX1, GCN1, GDF5, GLIPR1, GLT1D1, GOLGA6L10, GOLGA6L6, GOLGA8K, GP1BA, GPBAR1, GPRIN2, GRM2, GRPEL2, GSDME, H1-5, HADH, HCAR3, HGH1, HIPK4, HMCN2, HOXD13, HRCT1, HRNR, HTT, HYDIN, IMPG2, IPPK, ITGA10, ITGA9, ITGB2, JMJD7-PLA2G4B, KCNE1, KCNJ18, KDM3B, KHDC4, KIAA0040, KIAA0232, KIAA0319, KIAA0319L, KIZ, KLF14, KLF17, KRT71, KRTAP10-5, KRTAP10-7, LARS1, LHX2, LMF1, LMTK3, LOC102724197, LRBA, LRP2, LRPPRC, LRRC41, MALRD1, MAP3K4, MAP3K5, MAPKBP1, MARCHF2, MBD3L3, MCAT, MINDY4, MLIP, MLLT10, MPEG1, MPND, MRC1, MROH2B, MTMR9, MTX1, MUC12, MUC16, MUC17, MUC5AC, MUTYH, MYH13, MYO7B, MYO9B, MYRFL, NAA60, NACA, NANOGP8, NBPF10, NBPF11, NBPF12, NBPF14, NBPF19, NBPF26, NBPF9, NCF1, NFATC1, NID1, NOC3L, NPIPB11, NPIPB12, NPIPB2, NRG1, NSMAF, NTN5, NTNG2, NUTM2E, OBSCN, ODAD1, OR10G2, OR11H1, OR1B1, OR2B6, OR4A5, OR4C46, OR4E2, OR4K5, OR52L1, OR5B17, OR5H1, OR5K4, OR6J1, ORC3, OTOG, P2RX7, PABPC3, PAFAH2, PALMD, PARP3, PCDHB11, PCDHB4, PCDHB8, PCLO, PCSK6, PDE3A, PDE4DIP, PDE8A, PHETA1, PICK1, PIK3C2B, PKD1, PLCB2, PLD1, PLD4, PLEC, PLEKHJ1, PLIN4, PLXND1, PML, POLQ, POM121L2, POTEH, PPAN, PPL, PRAG1, PRAMEF1, PRAMEF10, PRAMEF12, PRAMEF6, PRAMEF9, PRMT3, PRMT8, PTGIS, PTHLH, R3HCC1, R3HDML, RAD51B, RAD54B, RAPH1, RCC1L, RGL3, RGPD1, RGPD4, RIMBP3B, RIMS2, ROBO2, RP1L1, RPS6KL1, RRP15, RYR3, SALL2, SAMD9L, SAPCD2, SDK1, SEC24D, SERINC5, SERPINB11, SERPINB13, SETD5, SGK1, SH2B2, SIGLEC15, SIRT3, SIX6, SKIC3, SLC12A2, SLC28A1, SLC38A6, SLCO1A2, SLCO1C1, SMC2, SMCO1, SPAAR, SPATA31A1, SPATA31A3, SPATA31A6, SPATA31G1, SPDYE6, SPG11, SPMIP1, SPRR3, SPTA1, SPZ1, SRRM2, SSBP2, SSC5D, STK36, STKLD1, SULT1C3, SUN1, SURF2, SYCP1, SYN2, SYN3, SYT13, SYT15, TANK, TBC1D7, TBX15, TCOF1, TEFM, TEX38, TFAP2E, TG, TGM4, TGM6, TGS1, THSD4, TINAG, TKFC, TMEM236, TMEM43, TMPRSS6, TP53TG5, TPBGL, TPTE, TRIM24, TRIOBP, TTC13, TTLL9, TULP2, UBAP2, UBE2O, UBE4B, UNC13A, USP17L18, USP20, VAMP4, VCAN, VEPH1, VIRMA, VTN, VWA8, VWDE, VWF, WDR72, WDR87, WDR90, XKR3, XPO5, XRN2, ZDHHC12, ZFYVE16, ZKSCAN4, ZNF141, ZNF180, ZNF208, ZNF229, ZNF263, ZNF285, ZNF304, ZNF440, ZNF471, ZNF488, ZNF500, ZNF501, ZNF565, ZNF618, ZNF625, ZNF626, ZNF700, ZNF717, ZNF879, ZSCAN26, ZXDC

Column: IMO2-2-e52-s002.xlsx-S5-Unnamed_2
Genes (550): AADACL3, AAK1, ABCA13, ABCA6, ABCB4, ABHD14A-ACY1, ABL2, ACAN, ACTL9, ADAM11, ADAMTS20, ADAMTS9, ADAMTSL2, ADCK5, AFF4, AGAP4, AGAP5, AGAP9, AHI1, AHNAK2, AHR, AKAP9, AKIP1, ALS2CL, ANKLE1, ANKRD24, ANKRD35, ANKRD55, ANTXRL, ANXA8, ANXA9, APBB3, ARHGAP9, ARHGEF37, ARID5B, ARVCF, ASB13, ASTN1, ATAD3B, ATRN, ATXN1, ATXN2, AVEN, AVIL, AVPR1B, AXIN2, B3GNT3, B3GNT4, B9D1, BAHCC1, BAIAP3, BCCIP, BCR, BLM, BNC2, BPI, BRWD1, BTBD16, C10orf67, C16orf96, C1orf226, C2CD4A, C2orf69, CARD6, CASKIN2, CASZ1, CBLN1, CCDC187, CCDC66, CCDC88B, CCKAR, CCNE2, CD164L2, CD1B, CD200R1L, CD300LD, CDCA2, CDT1, CDV3, CEACAM18, CEACAM20, CEACAM5, CEACAM6, CEACAM7, CEP152, CFAP107, CFAP126, CFAP184, CFAP46, CFAP61, CHST8, CLEC11A, CLEC17A, CLHC1, CNTNAP3, CNTNAP3B, COBLL1, COL18A1, COL22A1, COL6A3, COPB2, CPLANE1, CREB3L1, CRYBG2, CSMD1, CTAGE15, CTAGE8, CUBN, CYP1B1, CYP2A13, CYP2C19, CYP3A7, CYP4F12, D2HGDH, DBI, DDX51, DIDO1, DIPK1B, DNAH1, DNAH14, DNAH17, DNAH7, DNAI2, DNASE1L2, DPP7, DPP9, DPYD, DSPP, DST, DYSF, EIF4G1, EMILIN1, ENPP7, ERCC3, ERMAP, F11, F3, FAM107A, FAM20C, FAM221B, FAM91A1, FANCC, FARP2, FAT3, FCGBP, FCRL3, FDXR, FHDC1, FHIP1B, FLG, FOCAD, FOXB1, FOXD1, FOXD4L3, FOXK2, FRG2C, FRMPD2, FSD1, FZD8, GARIN3, GBX1, GCN1, GDF5, GEM, GLIPR1, GLT1D1, GOLGA6L10, GOLGA6L6, GOLGA8K, GOLGA8S, GP1BA, GPBAR1, GPIHBP1, GPRIN2, GRM2, GRPEL2, GRSF1, GSDME, GTF2IRD2B, H1-5, HADH, HCAR3, HGH1, HIPK4, HMCN2, HOXD13, HRCT1, HRNR, HSDL1, HSPA6, HTT, HYDIN, IFNLR1, IGFN1, IGSF22, IL4, IMPG2, INPP5F, IPPK, IRF2BPL, ITGA10, ITGA9, ITGB2, ITPKB, ITPR3, JMJD7-PLA2G4B, JRK, KAT2B, KCNAB1, KCNE1, KCNJ12, KCNJ18, KCNK6, KDM3B, KHDC4, KIAA0040, KIAA0232, KIAA0319, KIAA0319L, KIAA1671, KIF1C, KIZ, KLF14, KLF17, KNTC1, KRT71, KRTAP10-4, KRTAP10-5, KRTAP10-7, LARS1, LHX2, LMF1, LMTK3, LOC102724197, LRBA, LRP2, LRPPRC, LRRC41, MAGEF1, MALRD1, MAP1A, MAP3K4, MAP3K5, MAPKBP1, MARCHF2, MBD3L3, MCAT, MCHR1, MINDY4, MLIP, MLLT10, MPEG1, MPND, MRC1, MROH2B, MTMR9, MTX1, MUC12, MUC16, MUC17, MUC3A, MUC5AC, MUTYH, MYH13, MYH14, MYO7B, MYO9B, MYRFL, NAA60, NACA, NANOGP8, NBPF10, NBPF11, NBPF12, NBPF14, NBPF19, NBPF26, NBPF9, NCF1, NCOA4, NEIL1, NES, NFATC1, NHSL3, NID1, NOC3L, NPHP3, NPIPB11, NPIPB12, NPIPB2, NPY4R, NRG1, NSMAF, NTN5, NTNG2, NUMA1, NUTM2E, NYNRIN, OBP2A, OBSCN, ODAD1, OMA1, OPN4, OR10G2, OR11H1, OR11H12, OR1B1, OR2B6, OR2T35, OR4A5, OR4C46, OR4C6, OR4E2, OR4K5, OR52L1, OR5B17, OR5H1, OR5K4, OR6J1, OR7G2, ORC3, OTOG, P2RX7, PABPC3, PADI4, PAFAH2, PALMD, PARP3, PCDHB11, PCDHB4, PCDHB5, PCDHB8, PCDHB9, PCDHGC4, PCLO, PCSK6, PDE3A, PDE4DIP, PDE8A, PHETA1, PICK1, PIK3C2B, PKD1, PLCB2, PLCB3, PLD1, PLD4, PLEC, PLEKHJ1, PLIN4, PLXND1, PML, PNKD, POLQ, POLR1E, POM121L2, POTEB3, POTEH, PPAN, PPL, PRAG1, PRAMEF1, PRAMEF10, PRAMEF11, PRAMEF12, PRAMEF18, PRAMEF20, PRAMEF6, PRAMEF7, PRAMEF9, PRMT3, PRMT8, PSG4, PSG6, PTGIR, PTGIS, PTHLH, PTPRQ, R3HCC1, R3HDML, RAD51B, RAD54B, RAPH1, RCC1L, RGL3, RGPD1, RGPD4, RIMBP3B, RIMS2, ROBO2, RP1L1, RPL14, RPS6KL1, RRP15, RUNX1, RYR3, SALL2, SAMD9L, SAPCD2, SCUBE1, SDK1, SDSL, SEC24D, SERINC5, SERPINB11, SERPINB13, SETD5, SGK1, SH2B2, SH2D3A, SH2D6, SIGLEC15, SIRT3, SIX6, SKIC3, SLC12A2, SLC28A1, SLC38A6, SLC45A1, SLCO1A2, SLCO1B3, SLCO1C1, SMAP1, SMC2, SMCO1, SMKR1, SNAPC3, SOX9, SPATA31A1, SPATA31A3, SPATA31A6, SPATA31G1, SPDYE3, SPDYE5, SPDYE6, SPG11, SPMIP1, SPON1, SPRR3, SPTA1, SPZ1, SRPK2, SRRM2, SSBP2, SSC5D, STK36, STKLD1, STPG4, SULT1C3, SUN1, SURF2, SYCP1, SYN2, SYN3, SYT13, SYT15, TANK, TBC1D3B, TBC1D7, TBX15, TCOF1, TDRD6, TEDC2, TEFM, TEX38, TFAP2E, TG, TGM4, TGM6, TGS1, THSD4, TINAG, TKFC, TMEM120B, TMEM236, TMEM260, TMEM43, TMPRSS6, TNFRSF13B, TOP1MT, TP53TG5, TPBGL, TPSD1, TPTE, TRIM24, TRIOBP, TSHZ1, TTC13, TTC7A, TTLL9, TULP2, TYW1B, UBAP2, UBE2O, UBE4B, UBTFL1, UBXN11, UNC13A, USP17L17, USP17L18, USP17L7, USP20, UTP20, VAMP4, VCAN, VEPH1, VIRMA, VTN, VWA8, VWDE, VWF, WDR72, WDR87, WDR90, XKR3, XPO5, XRN2, YBX3, YIF1A, ZAN, ZDHHC12, ZFP36L2, ZFYVE16, ZKSCAN4, ZNF141, ZNF180, ZNF208, ZNF229, ZNF263, ZNF285, ZNF304, ZNF440, ZNF462, ZNF471, ZNF488, ZNF500, ZNF501, ZNF565, ZNF618, ZNF625, ZNF626, ZNF700, ZNF705A, ZNF717, ZNF763, ZNF865, ZNF879, ZNG1E, ZSCAN26, ZXDC

Column: IMO2-2-e52-s002.xlsx-S7-Unnamed_6
Genes (8): CD164L2, CTSF, DPYD, GDF5, MTX1, MUC1, RGL3, SLCO1B1

Column: IMO2-2-e52-s002.xlsx-S12-Table_S12_The_genes_identified_to_be_associated_with_SIH_based_on_SKAT_analysis
Genes (16): CREB3L1, EBF4, FCGBP, FHIP1B, KCNJ18, MAP1A, MUC20, MUC3A, MYCN, MYH14, PABPC3, PEX5, PLIN4, PNKD, RAD51B, ZNF626

Column: IMO2-2-e52-s002.xlsx-2D-Gene_refGene
Genes (792): AADACL3, AAK1, ABCA10, ABCA13, ABCA6, ABCB4, ABL2, ACAN, ACTL9, ACTN3, ADAM11, ADAM29, ADAMTS2, ADAMTS20, ADAMTS7, ADAMTS9, ADAMTSL2, ADCK5, ADRA2B, AFF4, AGAP3, AGAP4, AGAP5, AGAP6, AGAP9, AGMO, AHI1, AHNAK2, AHR, AKAP9, AKIP1, ALG13, ALMS1, ALS2CL, ANKLE1, ANKRD24, ANKRD35, ANKRD55, ANKS1A, ANTXRL, ANXA8, ANXA9, APBB3, APOL4, AR, ARHGAP19, ARHGAP9, ARHGEF37, ARHGEF5, ARID1B, ARID5B, ARK2N, ARL13A, ARVCF, ASB13, ASPN, ASTN1, ATAD3B, ATN1, ATRN, ATRX, ATXN1, ATXN2, ATXN3, ATXN7, AVEN, AVIL, AVPR1B, AXIN2, B3GNT3, B3GNT4, B4GALNT4, B9D1, BAGE3, BAHCC1, BAIAP3, BCCIP, BCR, BLM, BMP2K, BNC2, BPI, BRD3, BRI3BP, BRWD1, BTBD16, C10orf67, C16orf96, C1orf226, C2CD4A, C2orf69, C6orf15, CACNA1A, CACNA1I, CALML3, CANX, CARD6, CASKIN2, CASZ1, CBLN1, CCDC157, CCDC177, CCDC187, CCDC40, CCDC66, CCDC88B, CCKAR, CCNE2, CD164L2, CD1B, CD200R1L, CD300LD, CDCA2, CDH22, CDK11A, CDT1, CDV3, CEACAM18, CEACAM20, CEACAM5, CEACAM6, CEACAM7, CEP152, CES1, CFAP107, CFAP126, CFAP184, CFAP46, CFAP61, CHST15, CHST8, CLEC11A, CLEC17A, CLHC1, CNOT2, CNTNAP3, CNTNAP3B, COBLL1, COL18A1, COL20A1, COL22A1, COL6A3, COPB2, CPEB2, CPLANE1, CREB3L1, CRLF2, CRYBG2, CSAG1, CSMD1, CTAG2, CTAGE15, CTNND2, CUBN, CYP1B1, CYP2A13, CYP2C19, CYP4F12, D2HGDH, DACH1, DAZAP1, DBI, DCAF8L2, DDX51, DIDO1, DIPK1B, DMRTA2, DNAH1, DNAH11, DNAH14, DNAH17, DNAH7, DNAI2, DNASE1L2, DPP7, DPP9, DPYD, DRC11L, DSPP, DST, DYSF, EBF4, EIF4G1, EMD, EMILIN1, ENAH, ENPP7, ENTREP2, EOMES, EPPK1, ERCC3, ERICH6, ERMAP, ESX1, ETS2, F11, F3, FADS6, FAM107A, FAM186B, FAM20C, FAM221B, FAM228B, FAM47C, FAM91A1, FANCC, FARP2, FAT3, FBXO2, FCAR, FCGBP, FCRL3, FDFT1, FDXR, FHDC1, FHIP1B, FLG, FOCAD, FOLR3, FOXB1, FOXD1, FOXD4L3, FOXD4L5, FOXK2, FOXO6, FRG2B, FRG2C, FRMD4A, FRMD7, FRMPD2, FSD1, FZD8, GABRQ, GARIN3, GBX1, GCN1, GDF11, GDF5, GEM, GLB1L2, GLIPR1, GLT1D1, GMPPB, GOLGA6L10, GOLGA6L6, GOLGA8M, GOLGA8T, GP1BA, GPBAR1, GPIHBP1, GPR33, GPRIN2, GRIK5, GRIN3B, GRM2, GRPEL2, GRSF1, GSDME, GTF2IRD2B, H1-5, H2BW1, HADH, HCAR3, HEG1, HERC2, HGH1, HIPK4, HLA-DPB1, HMBS, HMCN2, HOXD13, HRCT1, HRNR, HSDL1, HSPA6, HTT, HYDIN, IFNLR1, IGFBP2, IGFN1, IGSF22, IL4, IMPG2, INPP5F, IPPK, IRF2BPL, ITGA10, ITGA9, ITGB2, ITPKB, ITPR3, IVD, JRK, KAT2B, KCNAB1, KCNE1, KCNG2, KCNJ12, KCNJ18, KCNK6, KDM3B, KDM6B, KHDC4, KIAA0040, KIAA0232, KIAA0319, KIAA0319L, KIAA1671, KIF1C, KIZ, KLC4, KLF14, KLF17, KLHDC7B, KMT2E, KNTC1, KRABD3, KRT10, KRT35, KRT71, KRTAP10-4, KRTAP10-5, KRTAP10-7, KRTAP4-11, KRTAP4-8, KRTAP4-9, KRTAP5-10, KRTAP5-4, KRTAP5-7, KRTAP5-8, KRTAP9-7, LARS1, LHX2, LMF1, LMNTD2, LMTK3, LNP1, LOC102724197, LRBA, LRP2, LRP8, LRPPRC, LRRC41, LTA, LTB4R2, MAGEA1, MAGEC1, MAGEF1, MALRD1, MAML3, MAP1A, MAP3K10, MAP3K4, MAP3K5, MAPKBP1, MARCHF2, MBD3L3, MCAT, MCHR1, MEF2A, MEGF9, MFHAS1, MICA, MICAL2, MIDEAS, MINDY4, MLIP, MLLT10, MMP17, MMP24OS, MPEG1, MPND, MRC1, MROH2B, MTCH2, MTMR9, MTX1, MUC12, MUC16, MUC17, MUC2, MUC20, MUC22, MUC3A, MUC4, MUC5AC, MUTYH, MYCN, MYH13, MYH14, MYH4, MYO15B, MYO7B, MYO9B, MYORG, MYPOP, MYRFL, NAA60, NACA, NANOGP8, NANOS1, NBPF10, NBPF11, NBPF12, NBPF14, NBPF19, NBPF26, NBPF8, NBPF9, NCAPG, NCF1, NCOA4, NCR1, NEIL1, NES, NFATC1, NHERF2, NHSL3, NID1, NIPA1, NIPA2, NOC3L, NOC4L, NOP16, NOP9, NOTCH2NLC, NOTCH4, NPHP3, NPIPA1, NPIPB11, NPIPB12, NPIPB2, NPY4R, NRG1, NRG2, NSG1, NSMAF, NTN5, NTNG2, NUMA1, NUTM2E, NUTM2F, NYNRIN, OBP2A, OBSCN, ODAD1, OMA1, OPN4, OR10G2, OR11H1, OR11H12, OR11H2, OR12D1, OR1B1, OR2B6, OR2L8, OR2T35, OR4A5, OR4C46, OR4C6, OR4E1, OR4E2, OR4K5, OR4N4C, OR52L1, OR5B17, OR5H1, OR5K4, OR6J1, OR7G2, OR8G1, OR8J1, OR9G9, ORC3, OTOG, OVGP1, P2RX7, PABPC3, PADI4, PAFAH2, PALMD, PARP3, PASD1, PAX6, PCDHB11, PCDHB4, PCDHB5, PCDHB8, PCDHB9, PCDHGA4, PCDHGC4, PCLO, PCSK6, PDE10A, PDE3A, PDE4DIP, PDE8A, PDZD4, PERCC1, PEX5, PHETA1, PHEX, PICK1, PIK3C2B, PKD1, PKD1L3, PKN3, PLA2G10, PLCB2, PLCB3, PLD1, PLD4, PLEC, PLEKHJ1, PLIN4, PLXNA3, PLXND1, PML, PNKD, PNMA6A, POLG, POLQ, POLR1E, POM121L2, POTEB3, POTEF, POTEG, POTEH, POU3F1, PPL, PPP1R2B, PPRC1, PRAG1, PRAMEF1, PRAMEF10, PRAMEF11, PRAMEF12, PRAMEF15, PRAMEF20, PRAMEF6, PRAMEF7, PRDM12, PRDM9, PRIMPOL, PRMT3, PRMT8, PRR36, PSG4, PSG6, PSORS1C1, PTGIR, PTGIS, PTHLH, PTPRQ, QTGAL, R3HCC1, R3HDML, RAB11FIP5, RAD51B, RAD54B, RAPGEF2, RAPH1, RASSF6, RBMX, RCC1L, RGL3, RGPD4, RHBG, RIMBP3, RIMS2, ROBO2, RP1L1, RPL14, RPL29, RPS6KL1, RRP15, RRP36, RSPH6A, RUNX1, RUVBL2, RYR3, SAGE1, SALL2, SAMD9L, SAPCD2, SCAF1, SCUBE1, SDK1, SDSL, SEC24D, SERINC5, SERPINA2, SERPINB11, SERPINB13, SETD5, SGK1, SH2B2, SH2D3A, SH2D6, SIGLEC15, SIRT3, SIX6, SKIC3, SLC12A2, SLC12A4, SLC23A2, SLC28A1, SLC38A6, SLC45A1, SLC9B1, SLCO1A2, SLCO1C1, SMAP1, SMC2, SMCO1, SMKR1, SNAPC3, SNX25, SOX1, SOX9, SP8, SPAAR, SPANXB1, SPANXC, SPATA31A1, SPATA31A3, SPATA31A6, SPATA31C1, SPATA31C2, SPATA31G1, SPDYE21, SPDYE3, SPDYE5, SPDYE6, SPG11, SPMIP1, SPON1, SPRN, SPRR3, SPTA1, SPZ1, SRPK2, SRRM2, SSBP2, SSC5D, SSTR1, SSX3, STK36, STKLD1, STPG4, SULT1C3, SUN1, SUPT20HL1, SUPT20HL2, SURF2, SVOPL, SYCP1, SYN2, SYN3, SYNPO, SYT13, SYT15, TAAR9, TACC1, TAL1, TANK, TBC1D1, TBL1X, TBP, TBX15, TCAF2, TCERG1, TCOF1, TDRD6, TEDC2, TEFM, TENM1, TENT5A, TEX38, TFAP2E, TG, TGM4, TGM6, TGS1, THSD4, THSD7A, TINAG, TJP1, TKFC, TMEM120B, TMEM236, TMEM247, TMEM260, TMEM43, TMPRSS6, TNFRSF13B, TOP1MT, TOP6BL, TP53TG5, TPBGL, TPSAB1, TPSD1, TPTE, TRAK1, TRIM24, TRIM64B, TRIOBP, TSHZ1, TTC13, TTC7A, TTLL9, TULP2, TXNDC5, TYW1B, UBAP2, UBD, UBE2O, UBE4B, UBTFL1, UBXN11, UGT2B15, UNC13A, UPK3B, USP17L17, USP17L7, USP20, UTP20, VAMP4, VCAN, VCX, VCX3A, VCX3B, VEPH1, VIRMA, VTN, VWA8, VWDE, VWF, WDR72, WDR87, WDR90, WIPF3, XKR3, XPO5, XRN2, YBX3, YIF1A, ZAN, ZCCHC3, ZDHHC11B, ZDHHC12, ZDHHC18, ZFP36L2, ZFYVE16, ZIC5, ZKSCAN4, ZNF107, ZNF141, ZNF180, ZNF208, ZNF229, ZNF263, ZNF285, ZNF304, ZNF440, ZNF462, ZNF471, ZNF488, ZNF500, ZNF501, ZNF544, ZNF565, ZNF618, ZNF625, ZNF626, ZNF658, ZNF700, ZNF705A, ZNF714, ZNF717, ZNF738, ZNF763, ZNF77, ZNF787, ZNF865, ZNF878, ZNF879, ZNG1E, ZSCAN26, ZSWIM6, ZXDB, ZXDC
